Paper: PMC3393129
Source: Rummagene, which extracts columns of genes from supplementary tables. Genes are given as human symbols even where the study used another organism, and not in the table's order.

Column: v1.xml-TABLE_2-Hypermethylationa
Genes (10): ADHFE1, ADAMTS5, SLC6A15, BOLL, UNC5C, SPART, GPR75, TFPI2, CUX2, NALCN

Column: v1.xml-TABLE_2-Hypomethylationb
Genes (9): GALR2, PCDHGC4, SLC18A3, ADCY1, PRKAR1B, DNAI4, FIGN, KCNQ5, GABBR2

Column: v1.xml-TABLE_2-Unnamed_2
Genes (9): GRAP, H2BC17, CARD14, S1PR4, SFT2D3, LILRA4, NRXN1, HCAR2, MAEL

Column: v1.xml-TABLE_2-Unnamed_3
Genes (6): GPSM1, SLC6A18, LAMB1, SLC6A6, EPHX4, NUP50

Column: v1.xml-TABLE_4-CAN_gene
Genes (37): GNAS, TCF7L2, GALNS, SMAD4, ADAMTS15, EPHA3, SRSF6, NF1, EYA4, ERCC6, KRAS, CSMD3, TGFBR2, PTPRU, UQCRC2, SCN3B, PRKD1, SLC29A1, ACSL5, CHL1, LRP2, PKNOX1, ADAMTS18, KCNQ5, EPHB6, MMP2, CD109, PHIP, MAP2, RET, CNTN4, UHRF2, ABCA1, FBXW7, GUCY1A2, KMT2C, APC
